Paper: PMC3056544
Gene lists read by software from the paper's tables and supplementary files (Rummagene). Names were converted to human gene symbols, whatever the organism studied; row order is not kept.

Column: v1.xml-Table_1-Official_name
Genes (14): PPP2CA PPP2CB PPP2R2A PPP2R2D PPP2R3A PPP2R3B PPP2R5A PPP2R5B PPP2R5C PPP2R5D PPP2R5E PTPA STRN STRN3
